Paper: PMC5179095
Source: Rummagene, which extracts columns of genes from supplementary tables. Genes are given as human symbols even where the study used another organism, and not in the table's order.

Column: pone.0168229.s005.docx-0-Target_gene
Caption: RIMS3, SCNN1G, SLC39A13, SLC6A17, TMEM151B, and TRPC4AP; and adhesion molecules (CLDN1, SEMA4D, and SIRPA). **S5 Table**  Target genes of miR-4286 and their biological function.(DOCX)  Click here for additional data file
Genes (92): TNPO3 PIK3C2B TAOK1 DCTN5 SCAI TMEM109 SLC5A2 ATG2A EPB41L1 NOM1 BBS5 SUN2 SLC6A17 PSMG1 KHSRP ST6GALNAC3 MRPL30 RIMS3 FURIN ANKFY1 IP6K1 SEC61A2 TBX15 FCGR3B APOL6 C2orf15 TMSB4X ATP13A4 CYYR1 CACNA1E HOXA13 TP53 TMEM151B ZNF35 ZBTB7A RGP1 SLFN5 ZFP64 KLHDC3 ATP1A3 FPGS NUDT5 CCBE1 GOSR1 KIAA1217 REL FBH1 MAN1A2 TRAF3 XRRA1 SEMA4D DIRAS1 TSC22D2 NSD1 ASB16 APLN MRM2 R3HDM4 NFYA SLC66A2 PRR15 CLEC2D ADRA2B LDLR GPS1 ACBD7 RAPGEF3 PRKAG1 MKNK2 ZBTB39 GPR55 SCNN1G MAPK1 PEX16 LYRM4 CDCA4 SLC39A13 HMGA1 RRN3 RPS6 SIRPA KSR1 SREBF1 PGPEP1 CLIP1 RABGAP1 ZBTB20 PGK1 UBXN11 TRPC4AP CLDN1 HSPA4

Column: pone.0168229.s009.docx-0-Target_gene
Caption: A1 protein mRNA in BRO melanoma cells, as measured by real-time PCR (Fig 7, **S9 Table**)  Expression levels of miR-4286 target genes in melanoma cell lines after miR-4286 inhibition.(DOCX)  Click here for additional data file
Genes (6): GPR55 HMGA1 FPGS RRN3 TP53 APLN
